Paper: PMC12764145
Source: Rummagene, which extracts columns of genes from supplementary tables. Genes are given as human symbols even where the study used another organism, and not in the table's order.

Column: 12967_2025_7363_MOESM8_ESM.xlsx-Sheet_1-Genes
Genes (200): A1CF, AGR2, AGR3, AHCY, AIFM3, AKAP1, AKR7A3, AMN, ANO9, ANXA13, ARFGAP1, ARSL, ASCL2, ASRGL1, ATP10B, ATP1B1, ATP8B1, ATP9A, AURKA, AXIN2, B3GALT5, BAIAP2L2, BCAS1, C4BPB, CA12, CA2, CA7, CA9, CAMK2D, CANT1, CARS2, CCDC68, CDC42EP5, CDC50B, CDHR1, CDX2, CEP70, CFTR, CLCA1, CLCA4, CSE1L, CTSE, CYB5B, CYP2S1, CYP2W1, CYSTM1, DDC, DEGS2, DMBT1, DNTTIP1, EGLN3, EIF6, ELAPOR1, ENOSF1, EPB41L1, EPB41L5, EPS8L1, ERN2, ESPN, FA2H, FABP2, FASTKD4, FCGBP, FERMT1, FGFBP1, FGGY, FMR1, FOXA1, FOXA3, GAL, GALNT12, GALNT5, GALNT7, GBA2, GCNT3, GGH, GID8, GOLM1, GPR15LG, GPSM2, GPT, GSDMB, GSKIP, GSTZ1, GTF2IRD1, HEPACAM2, HNF4A, HSD17B2, IMPA2, ITLN1, KCNK1, KLK1, KLK11, KRT23, KRT7, L1TD1, LAMA3, LIPG, LPCAT4, MAPK13, MCU, MEP1A, MLPH, MMP28, MOGAT3, MUC1, MUC17, MUC2, MUC4, MUC5B, MYO5C, NEK3, NFS1, NHSL3, NOX1, NR3C2, NSDHL, OSBPL2, PADI2, PAPSS2, PARD6B, PDPK1, PDRG1, PIGR, PIGU, PLAGL2, PLCB4, PLLP, POFUT1, PPP1R14D, PRAP1, PROSER1, PROX1, PRR15, PTPRH, QPRT, RAB22A, RAP1GAP, REG1A, REG4, RETNLB, RHBDL2, RNF114, RNF43, S100A14, SAMD5, SATB2, SCML1, SCP2, SDR16C5, SERPINB5, SHROOM3, SLC22A23, SLC26A2, SLC26A3, SLC28A2, SLC35A1, SLC37A1, SLC39A5, SLC4A4, SLC5A6, SLC6A14, SLC9A2, SOCS6, SOX4, SPDEF, SPINK1, SPINK4, SPRYD7, ST6GALNAC1, SYT13, TCEA3, TFCP2L1, TIMM8A, TLN2, TM4SF4, TMEM92, TNFRSF10B, TNFRSF11A, TNNC2, TOMM34, TOP1MT, TPSG1, TPX2, TRAP1, TRIB3, TSPAN1, TSPAN13, TSPAN6, UBE2C, UCHL3, UGT8, UNC13B, UTP14A, VAPB, VAV3, VSIG2, YTHDF1, ZDHHC9, ZMYND8
